Paper: PMC10101977
Source: Rummagene, which extracts columns of genes from supplementary tables. Genes are given as human symbols even where the study used another organism, and not in the table's order.

Column: 41598_2023_Article_33292.nxml--MCC
Caption: visualized using Cytoscape (Fig. 2A). The MCODE plug-in identified the most densely connected regions (**1**)  The top 20 hub genes rank in cytoHubbaCCL19CCR1CD163CD69CTLA4CXCL10CXCL13CXCL8CXCL9IL7RPECAM1TLR2TLR8
Genes (20): CCL18, CCL19, CCL21, CCL24, CCR1, CD163, CD27, CD69, CTLA4, CXCL10, CXCL11, CXCL13, CXCL8, CXCL9, IL7R, PECAM1, PPBP, TLR2, TLR8, TREM1

Column: 41598_2023_Article_33292.nxml--MNC; 41598_2023_Article_33292.nxml--Degree
Genes (20): BGN, CCL19, CCN2, CCR1, CD163, CD69, CTLA4, CXCL10, CXCL13, CXCL8, CXCL9, DCN, IL7R, LCN2, MMP1, PECAM1, TIMP1, TLR2, TLR8, VWF

Column: 41598_2023_Article_33292.nxml--EPC
Genes (20): BGN, CCL19, CCN2, CCR1, CD163, CD69, CTLA4, CXCL10, CXCL11, CXCL13, CXCL8, CXCL9, DCN, IL7R, MMP1, PECAM1, TIMP1, TLR2, TLR8, VWF

Column: 41598_2023_Article_33292.nxml--Closeness
Genes (20): CCL19, CCL21, CCR1, CD163, CD69, CTLA4, CXCL10, CXCL11, CXCL13, CXCL8, CXCL9, IL7R, MMP1, PECAM1, PPBP, TIMP1, TLR2, TLR8, TREM1, VWF

Column: 41598_2023_Article_33292.nxml--Overlap
Genes (13): CCL19, CCR1, CD163, CD69, CTLA4, CXCL10, CXCL13, CXCL8, CXCL9, IL7R, PECAM1, TLR2, TLR8
